Gene lists read by software from the paper's tables and supplementary files (Rummagene). Names were converted to human gene symbols, whatever the organism studied; row order is not kept.

Genes (138): MNT CTBP2 FUS ZNF621 TAF9B MAP1LC3B ZNF132 DPPA3 CSNK2A1 TBXT GLIS1 CBLL2 NR1H4 LAMTOR5 HEY2 ZFP82 F10 GTF2A2 ZNF317 FOXD3 ZNF404 GATAD2A SYNCRIP ETV4 CAT NCOA6 PRDM9 HSF2 CREB1 ELK3 AGO2 ZNF257 KDM4C PTBP1 ZNF140 SIRT3 BCHE FOXC1 SOX9 AHRR HSF1 MEIS2 ZNF322 PHB2 RBM14 KDM4B SOX4 H2AZ1 GTF3A HINFP ZSCAN18 ZNF121 YAP1 CHTOP FOXP2 SP2 ELF3 ZNF30 LMX1B ATF1 LMNA CEBPG EMSY IKZF5 ORC2 TEAD1 NR0B1 TEAD3 CRY1 CARM1 CSHL1 ZMIZ1 NKX2-1 ZNF416 ISL1 TBX1 SATB1 MCM7 CBX8 XRCC4 INTS12 PRDM14 TAFAZZIN DEAF1 ZNF223 HNF1A AGO1 SMN2 USF2 ZNF10 ZNF155 ZNF331 FOXJ2 ETV6 EVX1 SUPT20H ASCL1 RYBP RPA1 THAP11 ZFP69B AMH ZNF84 HDAC4 ISL2 SRSF9 ZBTB1 ZNF136 CDX2 ZNF486 KLF15 RFX3 TCF12 EBP TEAD2 ZNF776 TARDBP TEAD4 SS18 STAT4 ZIK1 CGAS HEY1 SMN1 ZFP3 EWSR1 ZBTB25 TBP SOX10 GABPB1 ZNF582 EHMT2 SOX3 ZNF626 PAX7 ZBTB20 CTBP1 CREBL2
Column: 41537_2021_195_MOESM6_ESM.xlsx-Supplementary_Data_5-Unnamed_4
Caption: We next explored the associated proteins that interact with RP**5**  Supplementary Data 5

Genes (140): SMN1 SOX9 MAP1LC3B LMX1B LAMTOR5 ZIK1 TBXT XRCC4 ZNF486 ZBTB20 LMNA ZBTB25 ORC2 ELF3 HNF1A TCF12 NR1H4 HEY1 CHTOP CDX2 ZNF404 PAX7 ZNF84 RYBP ZNF416 PTBP1 ZNF132 SMN2 RPA1 GABPB1 HDAC4 TEAD1 PRDM14 EWSR1 PHB2 FOXP2 NCOA6 FOXC1 ZNF582 TAF9B CSHL1 AGO2 YAP1 SUPT20H ZNF30 SP2 ISL1 SOX3 TARDBP EHMT2 CBX8 CTBP1 EVX1 NKX2-1 ETV6 ZFP3 TBP RBM14 ETV4 ATF1 TAF15 INTS12 TEAD2 DPPA3 KLF15 ISL2 DACH1 FOXD3 ZNF136 IKZF5 GATAD2A F10 CEBPG CTBP2 FUS SYNCRIP CGAS ZMIZ1 HNF1B ZNF223 BCHE DEAF1 SIRT3 HEY2 STAT4 ZNF317 TEAD4 SS18 RFX3 SRSF9 EBP ZNF331 ZNF10 AGO1 HSF1 ZFP69B THAP11 HINFP ZNF155 USF2 SOX4 CREBL2 HSF2 FOXJ2 SATB1 ZNF626 ASCL1 ZNF121 ZNF140 H2AZ1 NR0B1 CAT CSNK2A1 AMH CBLL2 SOX10 PRDM9 ELK3 CRY1 EMSY ZNF776 ZBTB1 ZNF621 ZNF322 MCM7 GTF2A2 ZNF257 TBX1 AHRR GLIS1 KDM4C KDM4B CARM1 MNT ZSCAN18 CREB1 TEAD3 MEIS2 GTF3A ZFP82
Column: 41537_2021_195_MOESM6_ESM.xlsx-Supplementary_Data_5-Unnamed_5
Caption: We next explored the associated proteins that interact with RP**5**  Supplementary Data 5

Paper: PMC8888552
